Paper: PMC3641524
Gene lists read by software from the paper's tables and supplementary files (Rummagene). Names were converted to human gene symbols, whatever the organism studied; row order is not kept.

Column: fgene-04-00070.nxml--Genes
Genes (5): XRCC3, XRCC1, TP53, GSTM1, GSTT1

Column: fgene-04-00070.nxml--Polymorphism; fgene-04-00070.nxml--Type_of_polymorphism
Genes (6): GSTT1, XRCC1, XRCC3, TP53, GSTM1, CCND1
